Paper: PMC6400950
Gene lists read by software from the paper's tables and supplementary files (Rummagene). Names were converted to human gene symbols, whatever the organism studied; row order is not kept.

Column: 41467_2019_9026_MOESM6_ESM.xlsx-Sheet1-Unnamed_5
Caption: For independent validation, Tru-Q7 reference standard (1.3% Tier, HD73**4**)  Supplementary Data 4
Genes (17): KRAS IDH2 MET FLT3 ALK PIK3CA GNAQ PDGFRA EGFR NRAS IDH1 JAK2 KIT ABL1 BRAF FGFR2 GNA11
